Paper: PMC12629138
Gene lists read by software from the paper's tables and supplementary files (Rummagene). Names were converted to human gene symbols, whatever the organism studied; row order is not kept.

Column: v1.xml-Table_1-Interphase
Genes (9): DCAF1, DDB1, DYNC1H1, FKBP1A, MIB1, PCM1, SF3B1, STIP1, UBR5

Column: v1.xml-Table_1-Unnamed_3
Genes (19): CENPF, CEP131, CEP170, CSPP1, DCAF1, DDB1, DYNC1H1, FASN, FKBP1A, HUWE1, MIB1, PCM1, PSMD1, PSMD2, SF3B1, SF3B2, SF3B3, STIP1, UBR5
